Paper: PMC5994402
Source: Rummagene, which extracts columns of genes from supplementary tables. Genes are given as human symbols even where the study used another organism, and not in the table's order.

Column: fonc-08-00195.nxml--Gene_ID
Caption: were selected based on their role in oxidative metabolism and are reported in Table **1**  Genes included in custom panelGCLCGCLMGSSGGT6GGT7NFE2L2JUNABCC1ABCC2CATTXNSOD2GPX1GSRMSRANOX1CBSCTHSLC7A11SLC7A10HMBSB2MACTB
Genes (23): SLC7A10, SOD2, NOX1, HMBS, CBS, ABCC1, GSS, CTH, SLC7A11, GGT7, GCLC, GPX1, B2M, GSR, NFE2L2, TXN, CAT, GCLM, ACTB, GGT6, ABCC2, MSRA, JUN
